Paper: PMC12026565
Source: Rummagene, which extracts columns of genes from supplementary tables. Genes are given as human symbols even where the study used another organism, and not in the table's order.

Column: ijms-26-03609.nxml-Table_2-Gene_Names
Genes (15): BCL2, CASP3, HMOX1, HSP90AA1, ICAM1, IKBKB, JUN, MAPK8, PPARG, PTGS2, RELA, STAT1, TGFB1, TNF, VCAM1

Column: ijms-26-03609.nxml-Table_3-Targets
Genes (6): CASP3, HSP90AA1, JUN, PPARG, PTGS2, TNF
